Paper: PMC10821293
Gene lists read by software from the paper's tables and supplementary files (Rummagene). Names were converted to human gene symbols, whatever the organism studied; row order is not kept.

Column: metabolites-14-00016.nxml-Table_2-Study_and_Number_of_Participants_N
Genes (7): OR4E2, OR4Q3, OR10A6, OR2C1, OR10G7, OR10G4, OR8K3
